Paper: PMC8632991
Source: Rummagene, which extracts columns of genes from supplementary tables. Genes are given as human symbols even where the study used another organism, and not in the table's order.

Column: 41525_2021_264_MOESM2_ESM.xlsx-Table_S2_CESC_breakpoints-Unnamed_12
Caption: dataset of HPV integration breakpoints was assembled from various sources5,6,8,9,30–37, as outlined in Fig. **1**  Supplementary Data 1-17
Genes (263): ADAM23, ADAMTSL4, ADGRB3, AFF3, AHR, AKAP13, ANKRD42, AOPEP, ARID3A, ASAP3, ASXL1, ATP10A, ATP11B, ATP2B4, ATXN10, BCAP29, BCAS3, BCL11B, BCL2L1, BCL2L14, BCL3, C4orf17, C8orf34, CACNG7, CAGE1, CAPG, CASTOR2, CASZ1, CBFA2T2, CCDC18, CCDC73, CCDC85A, CD22, CDH4, CDK13, CEACAM5, CELSR1, CENPC, CHD6, CLCN5, CNR1, CNTNAP2, COL4A4, COL4A5, COL4A6, COL6A6, CRACDL, CREB5, CSDE1, CSMD3, CTAG1B, CTNNA3, CTNNBIP1, CTSE, CUL2, CXCL8, DACH1, DENND1A, DENND5A, DHRS3, DHX40, DIAPH2, DLG2, DLGAP1, DMRT1, DNM2, DPP6, DYRK1A, EPHA3, EPN1, ERBB2, ERBB4, EVI5, EXOC6B, F5, FAM184B, FAM220A, FAT1, FAT4, FBXL18, FGFR3, FHAD1, FHIP2B, FHIT, FHOD3, FLNB, FOXA2, FTMT, FYB1, GATA5, GATAD2A, GLI2, GMDS, GPN1, GPR137B, GRHL2, GRIK4, GXYLT1, GYG2, HDAC4, HIF1A, HLA-A, HLA-F, HMGA2, IFT43, IFT74, IGF1R, IGFBP6, IKZF3, IL9R, IMMP2L, INPP4B, ITPR1, KCNAB1, KCNQ4, KCTD1, KLF12, LINGO2, LIPC, LMO7, LRP1B, MACROD2, MAG, MAGI2, MAMLD1, MAP2, MAP3K14, MAPK10, MAST4, MBD5, MDN1, MECOM, MIDN, MIEN1, MIPEP, MIPOL1, MMP12, MOB3A, MPRIP, MROH5, MRPL1, MYC, MYO9B, MYT1L, NCAPD2, NEGR1, NELFE, NFIA, NFIB, NFIX, NHS, NMT1, NTM, NXN, OFD1, ORC2, P2RY8, P3H2, PALLD, PAMR1, PARD3B, PAX9, PBX1, PCDH11X, PCDH20, PCDH9, PDE4D, PDGFD, PGAP3, PID1, PLEKHG6, PLEKHH2, PRKN, PTCHD4, PTGER4, PTPN13, PTPRF, PTPRN2, RAB11A, RAB22A, RAD51B, RBM4, RENBP, RFTN2, RFX3, RGS5, RHEX, RINL, RNF145, RNF166, RPL13A, RSBN1, RTN4RL1, RXRA, SAE1, SCNN1A, SDK2, SEMA3A, SEMA3D, SEMA4B, SEMA6D, SERPINB9, SGCZ, SLBP, SLC17A6, SLC31A1, SLC35D1, SLC39A11, SORBS1, SOX14, SOX2, SPATS2L, STARD3, STAT4, STK32B, SUPT20HL2, SUSD5, SWAP70, SYNRG, TACC3, TAOK3, TBC1D22A, TBC1D22B, TBC1D24, TBC1D4, TBL1XR1, TCF7L1, TFRC, TLN1, TMEM41B, TNIK, TNRC6C, TP63, TP73, TPRG1, TTC28, TTLL10, TUBB8B, TUBD1, UBA6, UBAP2, URI1, USP1, USP32, USP36, USP37, USP4, UTP11, VMP1, VPS13D, WASF2, WDR20, WDR87, WWOX, XXYLT1, ZBTB7C, ZEB1, ZFYVE27, ZNF341, ZNF518A, ZNF681, ZNF708, ZZZ3

Column: 41525_2021_264_MOESM2_ESM.xlsx-Table_S3_HNSCC_breakpoints-Unnamed_14
Caption: dataset of HPV integration breakpoints was assembled from various sources5,6,8,9,30–37, as outlined in Fig. **1**  Supplementary Data 1-17
Genes (39): ARHGDIA, ASIC2, ATXN2, BABAM2, CCDC39, CD274, CEACAM19, CRAT, DOLPP1, DYNLT5, EPHA7, EPSTI1, ERC2, ETS2, FRMPD4, GOLT1A, GRIK1, HCN4, HDAC2, IFT140, INO80C, IQGAP1, LAMTOR4, LHFPL3, MAGI2, NR4A2, P3H2, PLCXD2, PLGRKT, RAD51B, SERPINB7, SGSM1, SLC9A7, SYN3, TEAD1, THAP12, TRPC4AP, TTC14, ZBTB7C

Column: 41525_2021_264_MOESM2_ESM.xlsx-Table_S5_Literature_hotspots-Unnamed_5
Caption: dataset of HPV integration breakpoints was assembled from various sources5,6,8,9,30–37, as outlined in Fig. **1**  Supplementary Data 1-17
Genes (20): CSMD1, DLG2, DMD, ERBB2, FHIT, KLF12, KLF5, LARGE1, LIPC, LRP1B, MACROD2, MIPOL1, MYC, P3H2, POU5F1B, RAD51B, RAP2B, SEMA3D, TP63, VMP1

Column: 41525_2021_264_MOESM2_ESM.xlsx-Table_S6_CESC_SCNA_integrations-Unnamed_12
Caption: dataset of HPV integration breakpoints was assembled from various sources5,6,8,9,30–37, as outlined in Fig. **1**  Supplementary Data 1-17
Genes (190): ADAM23, ADAMTSL4, ADGRB3, AFF3, AHR, ANKRD42, AOPEP, ASAP3, ATP10A, ATP11B, ATP2B4, ATXN10, BCL2L1, BCL3, C8orf34, CASTOR2, CASZ1, CCDC18, CCDC73, CCDC85A, CD22, CDK13, CEACAM5, CELSR1, CENPC, CHD6, CLCN5, CNR1, COL4A4, COL4A5, COL4A6, COL6A6, CSDE1, CTAG1B, CTNNA3, CTNNBIP1, CTSE, CUL2, DACH1, DHRS3, DHX40, DLG2, DLGAP1, DYRK1A, EPHA3, EPN1, ERBB2, EVI5, EXOC6B, F5, FAM184B, FAM220A, FAT1, FAT4, FHAD1, FHIP2B, FHIT, FLNB, FYB1, GATA5, GLI2, GMDS, GPR137B, GRHL2, GRIK4, GXYLT1, GYG2, HLA-A, HLA-F, IFT43, IGFBP6, IKZF3, IL9R, IMMP2L, INPP4B, KCNAB1, KCNQ4, KCTD1, KLF12, LINGO2, LMO7, LRP1B, MACROD2, MAG, MAGI2, MAMLD1, MAP2, MAP3K14, MAPK10, MAST4, MBD5, MDN1, MIDN, MIEN1, MIPEP, MIPOL1, MMP12, MPRIP, MROH5, MYO9B, MYT1L, NCAPD2, NEGR1, NFIA, NFIX, NMT1, NTM, NXN, OFD1, P2RY8, P3H2, PALLD, PAMR1, PARD3B, PAX9, PBX1, PCDH11X, PCDH20, PCDH9, PDE4D, PGAP3, PLEKHG6, PLEKHH2, PRKN, PTCHD4, PTGER4, PTPN13, PTPRN2, RAB11A, RAB22A, RAD51B, RENBP, RFTN2, RHEX, RINL, RNF145, RNF166, RPL13A, RTN4RL1, RXRA, SAE1, SCNN1A, SDK2, SGCZ, SLBP, SLC35D1, SLC39A11, SORBS1, SOX14, SOX2, SPATS2L, STAT4, STK32B, SUSD5, SYNRG, TACC3, TAOK3, TBC1D22A, TBC1D22B, TBC1D4, TCF7L1, TFRC, TLN1, TNIK, TNRC6C, TP63, TP73, TPRG1, TTC28, TTLL10, TUBD1, UBA6, USP1, USP32, USP36, USP37, UTP11, VMP1, VPS13D, WASF2, WDR20, WDR87, WWOX, XXYLT1, ZFYVE27, ZNF341, ZNF518A, ZNF681, ZNF708, ZZZ3

Column: 41525_2021_264_MOESM2_ESM.xlsx-Table_S7_HNSC_SCNA_integrations-Unnamed_14
Caption: dataset of HPV integration breakpoints was assembled from various sources5,6,8,9,30–37, as outlined in Fig. **1**  Supplementary Data 1-17
Genes (26): ARHGDIA, ASIC2, CCDC39, CD274, CEACAM19, CRAT, DOLPP1, DYNLT5, EPSTI1, ETS2, FRMPD4, GRIK1, IFT140, IQGAP1, MAGI2, NR4A2, PLCXD2, PLGRKT, RAD51B, SERPINB7, SLC9A7, TEAD1, THAP12, TRPC4AP, TTC14, ZBTB7C

Column: 41525_2021_264_MOESM2_ESM.xlsx-Table_S13_Long_gene_overlap-Unnamed_5
Caption: dataset of HPV integration breakpoints was assembled from various sources5,6,8,9,30–37, as outlined in Fig. **1**  Supplementary Data 1-17
Genes (770): ABCA13, ABTB3, ACACA, ACOXL, ACSS3, ACYP2, ADAM12, ADAMTS12, ADAMTS17, ADAMTS6, ADAMTSL1, ADAMTSL3, ADARB2, ADCY2, ADGRB3, ADGRL2, ADGRL3, ADGRV1, ADK, AEBP2, AFF2, AFF3, AFG2A, AGAP1, AGBL1, AGBL4, AGMO, AKAP13, AKAP19, AKAP6, AKT3, ALDH1A2, ALK, ANK2, ANK3, ANKFN1, ANKRD44, ANKS1B, ANO10, ANO2, ANO3, ANO4, AOPEP, APBB2, ARB2A, ARHGAP10, ARHGAP15, ARHGAP24, ARHGAP26, ARHGAP32, ARHGAP42, ARHGAP6, ARHGEF28, ARHGEF3, ARID1B, ARL15, ASAP1, ASCC3, ASIC2, ASTN1, ASTN2, ATG10, ATP2B2, ATP8A2, ATP8B4, ATP9B, ATRNL1, ATXN1, AUTS2, AVL9, BABAM2, BACH1, BACH2, BANK1, BBS9, BCAS3, BICC1, BMPR1B, BNC2, BRINP3, BTBD9, C8orf34, CA10, CACNA1A, CACNA1C, CACNA1D, CACNA1E, CACNA2D1, CACNA2D3, CACNB2, CADM1, CADM2, CADPS, CADPS2, CALN1, CAMK1D, CAMK2D, CAMKMT, CAMTA1, CARMIL1, CASK, CCDC102B, CCDC171, CCDC178, CCDC7, CCDC91, CCNY, CCSER1, CD36, CD96, CDC42BPA, CDH12, CDH13, CDH18, CDH23, CDH4, CDH8, CDK14, CDKAL1, CELF2, CELF4, CEP112, CEP128, CERS6, CFAP20DC, CFAP299, CFAP54, CFAP61, CHN2, CHODL, CHRM3, CHST11, CLASP1, CLDN11, CLSTN2, CLVS1, CMSS1, CNBD1, CNIH3, CNTLN, CNTN1, CNTN4, CNTN5, CNTN6, CNTNAP2, CNTNAP5, COBL, COG5, COL14A1, COL19A1, COL21A1, COL22A1, COL23A1, COL24A1, COL25A1, COMMD10, CPA6, CPED1, CPNE4, CPQ, CREB5, CRPPA, CSGALNACT1, CSMD1, CSMD2, CSMD3, CTIF, CTNNA1, CTNNA2, CTNNA3, CTNND2, CUBN, CUX1, CUX2, DAB1, DACH1, DACH2, DCC, DCDC1, DCLK1, DENND1A, DGKB, DGKI, DIAPH2, DIAPH3, DIP2C, DIS3L2, DISC1, DKK2, DLC1, DLG2, DLGAP1, DMD, DNAH11, DNAH14, DNAH6, DNAH7, DNAH8, DNAH9, DNER, DNM3, DOCK1, DOCK2, DOCK3, DOCK4, DOK6, DPH6, DPP10, DPP6, DPYD, DSCAM, DSCAML1, DST, DTNA, DYM, DYNC1I1, DYNC2H1, EBF1, EDA, EDIL3, EGLN3, EHBP1, EIF2B5, EIF4G3, ELMO1, EMCN, ENOX1, ENTREP2, EPHA3, EPHA5, EPHA6, EPHB1, ERBB4, ERC1, ERC2, ESR1, ESRRG, EXOC4, EXOC6B, EXT1, EYS, FAF1, FAM135B, FAM13A, FARP1, FARS2, FAT3, FBN2, FBXL17, FBXL7, FCHSD2, FER, FGF12, FGF13, FGF14, FGGY, FHIT, FHOD3, FIP1L1, FMN1, FMN2, FMNL2, FNDC3B, FOCAD, FOXN3, FOXP1, FOXP2, FPGT-TNNI3K, FRAS1, FRMD4A, FRMD4B, FRMD5, FRMPD4, FSTL4, FSTL5, FTO, FUT8, GABBR2, GABRB1, GABRB3, GABRG3, GALNT13, GALNT17, GALNT18, GALNTL6, GAREM1, GLIS3, GMDS, GNAQ, GNGT1, GPC3, GPC5, GPC6, GPHN, GPM6A, GPR158, GPR75-ASB3, GRIA1, GRIA3, GRIA4, GRID1, GRID2, GRIK1, GRIK2, GRIK4, GRIN2A, GRIN2B, GRIP1, GRM1, GRM5, GRM7, GRM8, GUCY1A2, GULP1, HBG2, HCN1, HDAC4, HDAC9, HECW1, HECW2, HHAT, HIVEP3, HMCN1, HPSE2, HS3ST4, HS6ST2, HS6ST3, HSD17B12, HTR2C, HYDIN, IGF1R, IL1RAPL1, IL1RAPL2, IMMP2L, INPP4B, IQCJ, IQCJ-SCHIP1, IQGAP2, ITFG1, ITGA9, ITPR1, ITPR2, JAZF1, KALRN, KAZN, KCNAB1, KCNB2, KCND2, KCNH1, KCNH5, KCNH7, KCNH8, KCNIP1, KCNIP4, KCNJ6, KCNMA1, KCNMB2, KCNQ1, KCNQ3, KCNQ5, KCNS3, KCNT2, KCTD16, KDM4C, KHDRBS2, KIAA0825, KIAA1217, KIAA1328, KIF16B, KIF26B, KIF6, KIRREL3, KLF12, KLHL1, KLHL29, KMT2C, KSR2, L3MBTL4, LAMA2, LARGE1, LDB2, LDLRAD4, LHFPL3, LIMCH1, LINGO2, LPP, LRBA, LRMDA, LRP1B, LRRC4C, LRRC7, LRRTM4, LSAMP, LTBP1, LUZP2, MACF1, MACROD2, MAD1L1, MAGI1, MAGI2, MALRD1, MAML2, MAML3, MAP2, MAPK10, MARCHF1, MAST4, MBD5, MCC, MCTP1, MDGA2, MECOM, MED12L, MED13L, MEGF11, MGAT4C, MGAT5, MGMT, MID1, MIPOL1, MKLN1, MLIP, MRPS22, MSI2, MSR1, MSRA, MTUS2, MYO16, MYO1D, MYO3B, MYO5B, MYRIP, MYT1L, NAALADL2, NALCN, NALF1, NAV2, NAV3, NBAS, NBEA, NCALD, NCAM1, NCAM2, NCKAP5, NEBL, NEDD4L, NEGR1, NEK11, NELL1, NELL2, NFIA, NFIB, NHS, NKAIN2, NKAIN3, NLGN1, NLGN4X, NLGN4Y, NOL4, NOS1AP, NPAS3, NR3C2, NRCAM, NREP, NRG1, NRG3, NRXN1, NRXN3, NTM, NTNG1, NTRK2, NTRK3, NUBPL, NXPH1, OCA2, OPCML, OPHN1, OSBPL10, OTUD7A, OXR1, PACRG, PAK5, PALLD, PALM2AKAP2, PAPPA2, PARD3, PARD3B, PATJ, PBX1, PCCA, PCDH11X, PCDH11Y, PCDH15, PCDH7, PCDH9, PCLO, PCNX2, PCSK5, PDE10A, PDE11A, PDE1A, PDE1C, PDE3A, PDE4B, PDE4D, PDE7B, PDSS2, PDZD2, PDZRN4, PEAK1, PHACTR1, PID1, PIEZO2, PIK3C2G, PIP5K1B, PITPNC1, PKHD1, PLCB1, PLCB4, PLCE1, PLCH1, PLCL1, PLD5, PLXDC2, PLXNA4, POLA1, POU6F2, PPFIA2, PPM1L, PPP1R9A, PPP2R2B, PPP3CA, PRDM16, PRELID2, PRICKLE2, PRIM2, PRKAG2, PRKCA, PRKCB, PRKCE, PRKCH, PRKD1, PRKG1, PRKN, PRR4, PSD3, PTH2R, PTK2, PTPRD, PTPRG, PTPRK, PTPRM, PTPRN2, PTPRT, PXDNL, QTMAN, RABGAP1L, RAD51B, RALGAPA2, RALGPS1, RALYL, RANBP17, RAPGEF4, RARB, RASAL2, RASGEF1B, RBFOX1, RBFOX3, RBMS3, RELN, RERE, RFLNA, RFX3, RGS6, RGS7, RIMBP2, RIMS1, RIMS2, RIT2, RNF150, RNGTT, RNLS, ROBO1, ROBO2, ROR1, ROR2, RORA, RPH3A, RPS6KA2, RPTOR, RSRC1, RUNX1, RUNX2, RXFP1, RYR2, RYR3, SAMD12, SBF2, SCAPER, SCFD2, SDK1, SDK2, SEMA3A, SEMA5A, SEMA6D, SETBP1, SGCD, SGCZ, SGMS1, SH3KBP1, SH3RF3, SHANK2, SHISA6, SHISA9, SHROOM3, SIL1, SIPA1L1, SIPA1L3, SKAP2, SLC14A2, SLC24A3, SLC25A21, SLC25A26, SLC27A6, SLC2A13, SLC35F1, SLC35F3, SLC35F4, SLC39A11, SLC44A5, SLC4A10, SLC4A4, SLC8A1, SLC9A9, SLCO3A1, SLIT2, SLIT3, SMYD3, SND1, SNTG1, SNTG2, SNX29, SORBS2, SORCS1, SORCS2, SORCS3, SOX5, SOX6, SPAG16, SPATA13, SPECC1, SPIDR, SPOCK1, SPOCK3, SRGAP1, SRGAP3, SSBP2, SSH2, ST18, ST6GALNAC3, ST8SIA1, STAG1, STAG2, STAU2, STK3, STK32B, STPG2, STX8, STXBP5L, SUGCT, SUMF1, SUPT3H, SYN3, SYNE1, SYNE2, SYNPR, SYT1, TAFA1, TAFA2, TAFA5, TANC2, TASP1, TBC1D22A, TBC1D5, TCF12, TCF4, TENM1, TENM2, TENM3, TENM4, TEX11, THADA, THRB, THSD4, THSD7A, THSD7B, TIAM1, TIAM2, TLN2, TMC1, TMEM108, TMEM117, TMEM132B, TMEM132C, TMEM132D, TMEM178B, TMEM232, TMTC2, TNIK, TNNI3K, TNR, TNS3, TOX, TPK1, TPRG1, TRAPPC9, TRDN, TRHDE, TRIO, TRPC5, TRPC6, TRPM3, TRPS1, TSHZ2, TSPAN7, TSPAN8, TTC28, TTC6, TTLL5, TTN, TUSC3, UBE2E2, ULK4, UMAD1, UNC13C, UNC5C, UNC5D, UNC79, UPK3B, USH2A, UST, UTRN, UVRAG, VAV3, VPS13B, VTI1A, VWA8, WDPCP, WDR7, WDR70, WSCD1, WWOX, XIRP2, XKR4, XKR6, XYLT1, ZBTB20, ZBTB7C, ZFAND3, ZFPM2, ZMAT4, ZNF385B, ZNF385D, ZNF407, ZNF423, ZNF536, ZNF804A, ZNF804B, ZPLD1, ZRANB3

Column: 41525_2021_264_MOESM2_ESM.xlsx-Table_S17_Cancer_driver_genes-Unnamed_1
Caption: dataset of HPV integration breakpoints was assembled from various sources5,6,8,9,30–37, as outlined in Fig. **1**  Supplementary Data 1-17
Genes (20): ARID2, ASXL1, CACNA1A, CHD4, CNBD1, COL5A1, FOXA1, IRF6, KANSL1, KDM6A, KLF5, KRT222, MYC, PIK3R1, PPM1D, PTCH1, PTPDC1, RXRA, SPTAN1, ZFP36L1
